Paper: PMC8842314
Source: Rummagene, which extracts columns of genes from supplementary tables. Genes are given as human symbols even where the study used another organism, and not in the table's order.

Column: JCLA-36-e24215.nxml--Haplotype
Genes (5): AGA ASAH1 GAA GC MPG
